Source: Rummagene, which extracts columns of genes from supplementary tables. Genes are given as human symbols even where the study used another organism, and not in the table's order.

Genes (8): IL2, IL17A, IL6, IL4, SERPINE2, IL10, TCEA1, CXCL8
Column: 41598_2025_Article_8145.nxml-Table_2-Variable

Paper: PMC12219776
